Source: Rummagene, which extracts columns of genes from supplementary tables. Genes are given as human symbols even where the study used another organism, and not in the table's order.

Genes (17): ABCC9, ACTN2, ANKRD1, CRYAB, CSRP3, DES, LDB3, MYBPC3, MYH6, MYH7, MYPN, PSEN2, SCN5A, SGCD, TMPO, TNNT2, VCL
Column: v1.xml-Table_2-Gene

Genes (29): ABCC9, ACTC1, ACTN2, ANKRD1, BAG3, CRYAB, CSRP3, DES, ILK, LAMA4, LDB3, LMNA, MYBPC3, MYH6, MYH7, MYPN, PLN, PSEN1, PSEN2, SCN5A, SGCD, TCAP, TMPO, TNNC1, TNNI3, TNNT2, TPM1, TTN, VCL
Column: v1.xml-Table_3-Gene

Paper: PMC3332064
